Paper: PMC6226179 (part 2 of 2)
Gene lists read by software from the paper's tables and supplementary files (Rummagene). Names were converted to human gene symbols, whatever the organism studied; row order is not kept.

Column: pone.0206948.s012.xlsx-Table_S9-target_ensembl
Genes (2200): A1CF, A2M, ABCA10, ABCA12, ABCA3, ABCA6, ABCA8, ABCA9, ABCB1, ABCB5, ABCB9, ABCC9, ABCG1, ABCG2, ABHD6, ABI3BP, ABLIM3, ABTB3, ACACB, ACADL, ACE, ACHE, ACKR1, ACKR5, ACOXL, ACP5, ACSBG1, ACSL1, ACSM2A, ACSM2B, ACSM5, ACSS3, ACTG2, ACTN2, ACVRL1, ADA2, ADAM12, ADAM29, ADAM33, ADAMTS1, ADAMTS15, ADAMTS4, ADAMTS8, ADAMTS9, ADAMTSL1, ADAMTSL3, ADAMTSL4, ADARB1, ADARB2, ADCY4, ADCY8, ADCY9, ADCYAP1, ADCYAP1R1, ADGB, ADGRA1, ADGRB3, ADGRD1, ADGRE1, ADGRE3, ADGRE5, ADGRG1, ADGRG4, ADGRL2, ADGRL3, ADGRL4, ADH1A, ADH1B, ADORA2A, ADPRH, ADRA1A, ADRA1D, ADRB1, ADRB2, ADTRP, AFAP1L1, AFF3, AFP, AGER, AGPAT4, AGTPBP1, AGTR1, AGTR2, AHNAK, AIM2, AJAP1, AK4, AK7, AKAP13, AKAP14, AKAP7, AKT3, ALAS2, ALDH2, ALDOA, ALDOB, ALG8, ALKAL1, ALKAL2, ALOX15, ALOX5, ALOX5AP, ALPL, AMIGO1, AMOTL1, AMOTL2, ANGPT1, ANGPT4, ANGPTL1, ANGPTL3, ANGPTL5, ANGPTL7, ANKRD1, ANKRD23, ANKRD29, ANKRD33B, ANKRD34C, ANKS1A, ANLN, ANO2, ANOS1, ANP32E, ANXA3, AOC2, AOC3, AOX1, AP1S1, AP1S2, APBB1, APLN, APLNR, APOA1, APOBR, APOC1, APOL3, APOLD1, AQP1, AQP10, AQP11, AQP4, AQP9, ARAP2, ARAP3, ARC, ARG1, ARHGAP11A, ARHGAP18, ARHGAP23, ARHGAP24, ARHGAP29, ARHGAP30, ARHGAP31, ARHGAP44, ARHGAP6, ARHGEF10, ARHGEF15, ARHGEF26, ARHGEF37, ARHGEF6, ARID5A, ARMC2, ARMCX1, ARRB1, ARRDC4, ARSF, ART4, ASCL1, ASF1B, ASPA, ASPH, ASPNAT, ASPRV1, ATAD2, ATAD5, ATF3, ATOH8, ATP10A, ATP10B, ATP1A2, ATP1B1, ATP1B2, AVL9, AVPR2, AWAT2, AXIN2, B3GALNT1, BACE2, BARX2, BASP1, BCHE, BCL2A1, BCL2L2, BCL6B, BCL9, BCO2, BDH1, BDNF, BEST1, BEST4, BET1, BEX5, BMP2, BMPER, BMPR2, BMX, BNIP5, BOLL, BPIFA1, BRDT, BST1, BTBD16, BTG2, BTK, BTNL3, BTNL9, BZW2, C10orf105, C10orf67, C10orf71, C11orf21, C11orf96, C14orf132, C14orf180, C16orf78, C1QA, C1QB, C1QC, C1QTNF2, C1QTNF7, C1orf105, C1orf115, C1orf162, C1orf198, C1orf74, C1orf87, C20orf202, C22orf15, C2orf72, C3orf70, C5AR1, C5orf34, C6, C6orf118, C6orf15, C7, C8B, CA1, CA10, CA2, CA3, CA4, CA7, CAB39L, CABCOCO1, CABP5, CACHD1, CACNA1E, CACNA2D2, CACNB4, CACNG2, CADM1, CADM3, CADM4, CAGE1, CALCA, CALCOCO1, CALCRL, CALHM4, CALHM5, CALN1, CAMK2A, CAMK2N2, CAPN11, CAPN3, CAPN5, CAPS, CAPSL, CARD11, CARD16, CASKIN2, CASP5, CASQ2, CASS4, CAT, CATIP, CATSPERD, CATSPERT, CAV1, CAV2, CAV3, CAVIN1, CAVIN2, CBFA2T3, CBLC, CBX3, CBX7, CBX8, CC2D2B, CCBE1, CCDC102B, CCDC141, CCDC146, CCDC152, CCDC167, CCDC17, CCDC34, CCDC50, CCDC69, CCDC74B, CCDC78, CCDC81, CCDC85A, CCDC89, CCIN, CCL16, CCL2, CCL23, CCL7, CCM2L, CCN1, CCN2, CCN5, CCNA1, CCNA2, CCNB1, CCND2, CCNE2, CD101, CD163, CD244, CD2AP, CD300E, CD300LF, CD300LG, CD302, CD33, CD34, CD36, CD37, CD52, CD53, CD5L, CD68, CD69, CD83, CD93, CDC25A, CDCA7, CDH13, CDH17, CDH19, CDH22, CDH23, CDH5, CDK15, CDK5R1, CDKL1, CDKL5, CDKN2B, CDO1, CEACAM21, CELF2, CELF3, CELF5, CELSR3, CEMIP, CENPF, CENPL, CEP55, CERCAM, CERS6, CFAP100, CFAP107, CFAP157, CFAP161, CFAP20DC, CFAP276, CFAP299, CFAP43, CFAP46, CFAP52, CFAP53, CFAP57, CFAP58, CFAP61, CFAP65, CFAP73, CFAP77, CFL2, CFP, CGNL1, CHAF1B, CHEK1, CHI3L2, CHL1, CHRDL1, CHRM1, CHRM2, CHRNA2, CHRNA4, CHST7, CIART, CIBAR2, CILP, CIMAP1C, CIMIP1, CIMIP2B, CIMIP5, CIMIP6, CIT, CKMT1B, CKS1B, CLCF1, CLDN11, CLDN12, CLDN18, CLDN2, CLDN5, CLEC12A, CLEC12B, CLEC14A, CLEC1A, CLEC1B, CLEC4D, CLEC4E, CLEC4M, CLEC9A, CLIC5, CLXN, CMTM2, CNGB3, CNIH3, CNKSR2, CNN1, CNR1, CNRIP1, CNTFR, CNTN4, CNTN6, CNTNAP3B, COBL, COL10A1, COL11A1, COL13A1, COL1A1, COL1A2, COL24A1, COL25A1, COL2A1, COL4A3, COL4A4, COL5A2, COL6A5, COL6A6, COL9A1, COL9A3, COLEC10, COLEC12, CORO2B, CPA1, CPA3, CPAMD8, CPD, CR2, CRACD, CRB2, CRH, CRHBP, CRIM1, CRISPLD2, CRTAC1, CRY2, CRYAB, CSF2RB, CSF3, CSF3R, CSMD2, CSRNP1, CST5, CSTA, CTH, CTHRC1, CTIF, CTNNAL1, CTRB1, CWH43, CX3CR1, CXCL12, CXCL13, CXCL14, CXCL2, CXCL3, CXCR1, CXCR2, CYBB, CYBRD1, CYGB, CYP17A1, CYP1A1, CYP1A2, CYP24A1, CYP26A1, CYP26B1, CYP27A1, CYP2F1, CYP3A7, CYP4B1, CYP7A1, CYRIA, CYTL1, CYYR1, DAAM2, DAB2, DAB2IP, DACH1, DAO, DAPK1, DAPK2, DBF4, DCBLD2, DCC, DCDC2B, DCHS1, DCN, DDO, DDR2, DENND2A, DENND3, DEPDC7, DEPP1, DEPTOR, DERL3, DES, DHH, DIPK2B, DIRAS1, DIXDC1, DKK2, DKK3, DLC1, DLEC1, DLG5, DLL1, DLX3, DLX4, DLX5, DLX6, DMBX1, DMP1, DMRT3, DMRTA2, DNAAF1, DNAAF8, DNAAF9, DNAH10, DNAH14, DNAH6, DNAH9, DNAI1, DNAI2, DNAI3, DNAI4, DNAJB4, DNAJC5B, DNASE1L3, DNASE2B, DNMT3A, DNMT3B, DNTTIP1, DOCK11, DOCK2, DOCK3, DOCK4, DOCK8, DOK2, DOK6, DPEP2, DPP10, DPP6, DPT, DPY19L1, DPYS, DPYSL2, DRC11, DRC12, DRC2, DRC3, DRC5, DRP2, DST, DTHD1, DTL, DTX2, DUOX1, DUOXA1, DUS1L, DUS4L, DUSP1, DUSP26, DUSP4, DUSP9, DUXA, DYDC1, DYDC2, DYNC2H1, DYNLRB2, DYNLT4, DYNLT5, DZIP1L, E2F1, E2F2, E2F3, E2F5, E2F7, E2F8, EBF1, ECM2, ECRG4, ECSCR, ECT2, ECT2L, EDN1, EDN3, EDNRB, EFCAB10, EFEMP1, EFHB, EFNA3, EFNA4, EFNA5, EFR3B, EGFL7, EGLN3, EGR1, EGR2, EGR3, EHD2, ELAPOR2, ELAVL2, ELAVL4, ELMO1, ELMOD1, ELOVL4, ELOVL6, EMB, EMCN, EMILIN2, EML1, EMP1, EMP2, EN2, ENC1, ENDOU, ENG, ENKUR, ENPP2, ENPP6, ENTREP1, ENTREP2, EPAS1, EPB41L2, EPB41L3, EPB42, EPCIP, EPHA8, EPHB6, EPM2A, EPOP, ERBB4, EREG, ERG, ERICH4, ERO1A, ERVFRD-1, ESAM, ESPN, ESRP1, ESYT3, ETNK2, ETS1, ETV1, ETV5, EVI2B, EXD1, EXO1, EXOC3L1, EZH2, F10, F11, F2RL3, F8, FAAH2, FABP12, FABP4, FABP5, FAM107A, FAM110D, FAM124A, FAM124B, FAM131C, FAM13C, FAM162B, FAM167A, FAM167B, FAM180A, FAM180B, FAM181A, FAM184A, FAM216B, FAM241A, FAM3C, FAM43A, FAM81A, FANCA, FAP, FAR2, FAT2, FAT3, FAT4, FAXC, FBLN1, FBLN5, FBN3, FBP1, FBXL19, FBXL7, FBXO15, FBXO32, FBXO41, FBXO43, FBXO47, FCAR, FCER1G, FCGR3A, FCGR3B, FCN1, FCN3, FCRL2, FCRLA, FDCSP, FERMT2, FERMT3, FEZ1, FEZF1, FGD2, FGD3, FGD5, FGD6, FGF10, FGF11, FGF14, FGF2, FGF5, FGFBP2, FGFR2, FGFR4, FGL1, FGR, FHAD1, FHDC1, FHL1, FHL2, FHL5, FIBIN, FIGLA, FILIP1, FKBP3, FKBP4, FLACC1, FLI1, FLRT3, FLT4, FLVCR1, FLVCR2, FMO2, FMO3, FOS, FOSB, FOXD2, FOXD3, FOXF1, FOXF2, FOXM1, FOXQ1, FPR1, FPR2, FRAS1, FRMD3, FRMD4A, FRMD4B, FRMD5, FRMPD1, FRMPD4, FRY, FSHR, FSTL3, FSTL4, FUT8, FUT9, FXYD6, FZD3, FZD4, FZD9, G6PC2, GAB1, GAB2, GAB3, GABRA3, GABRA5, GADD45B, GADL1, GALE, GALNT13, GALNT14, GALNT3, GALNT7, GALNT9, GAP43, GAPDH, GAS1, GAS6, GAS7, GASK1A, GATA1, GATA2, GATA5, GATA6, GBP4, GBX2, GCLC, GCLM, GDA, GDF10, GDNF, GDPD1, GFI1B, GFOD1, GFPT1, GFRA1, GFRA2, GFUS, GHR, GIMAP1, GIMAP4, GIMAP5, GIMAP6, GIMAP7, GIMAP8, GIPC2, GIPC3, GJA1, GJA4, GJA5, GJB2, GJC2, GLB1L2, GLDC, GLDN, GLIPR2, GLP2R, GLRA3, GLT1D1, GMFG, GNAQ, GNB3, GNG11, GNG7, GNGT2, GNPNAT1, GOLM1, GOT1, GP9, GPA33, GPBAR1, GPC2, GPC3, GPD1, GPER1, GPIHBP1, GPM6A, GPM6B, GPR146, GPR162, GPR17, GPR37, GPR4, GPR65, GPR88, GPRASP1, GPRC5A, GPRIN2, GPT2, GPX3, GRAMD2A, GREM1, GRHL1, GRIA1, GRID1, GRID2IP, GRIK2, GRIK4, GRIP1, GRK5, GRM3, GSG1L, GSTA3, GSTM5, GUCY1A2, GUCY2C, GYG2, GYPA, GYPB, GYPC, GYPE, HACD4, HAPLN2, HAS1, HASPIN, HBA1, HBB, HBEGF, HBG1, HBG2, HCAR3, HCK, HCN2, HCN3, HDC, HECW1, HECW2, HEG1, HELLS, HEMGN, HEPHL1, HEY2, HEYL, HGF, HHIP, HIGD1B, HK3, HLA-DRB1, HLA-E, HLF, HLX, HMBS, HMGA1, HMGA2, HMGCLL1, HOATZ, HOOK1, HORMAD1, HORMAD2, HOXA1, HOXA11, HOXA13, HOXA4, HOXA5, HOXC13, HOXC9, HOXD1, HPCAL1, HPGDS, HPRT1, HPS5, HPSE2, HRCT1, HSD17B6, HSPA12B, HSPB2, HSPB3, HSPB6, HSPB7, HSPB8, HSPD1, HTR3C, HVCN1, HYAL1, HYAL2, HYDIN, IBSP, ID2, ID3, ID4, IDH1, IDH2, IFI30, IGF2BP1, IGF2BP3, IGFBP3, IGLON5, IGSF1, IGSF10, IHH, IL11RA, IL13, IL16, IL17D, IL18R1, IL1A, IL1RAPL2, IL20, IL20RA, IL27, IL33, IL33R, IL5RA, IL6, IL7R, INA, INKA1, INKA2, INMT, INPP5K, INSIG1, INTS13, INTS8, IQCN, IQGAP3, IQSEC3, IQUB, IRF8, ITGA2, ITGA8, ITGAL, ITGAM, ITGAX, ITGB4, ITGB8, ITIH3, ITIH5, ITM2A, ITPKC, ITPRIP, IZUMO1, JAKMIP3, JAM2, JAM3, JAML, JCAD, JDP2, JPH2, JPH4, JPT1, JPT2, JUN, JUNB, JUND, KANK2, KANK4, KAT2B, KAZN, KCNA4, KCNA5, KCNA6, KCNAB1, KCNAB2, KCNC2, KCND2, KCNE1, KCNIP1, KCNJ10, KCNJ2, KCNJ5, KCNJ8, KCNK1, KCNK3, KCNMB2, KCNN3, KCNN4, KCNQ3, KCNQ5, KCNRG, KCNT2, KCNV1, KCTD12, KCTD16, KCTD4, KDELR2, KDM5B, KHDC4, KHDRBS2, KIAA0040, KIAA0408, KIF11, KIF17, KIF18A, KIF1C, KIF23, KIF26A, KIF26B, KIF5A, KIF6, KIRREL2, KL, KLF13, KLF15, KLF17, KLF2, KLF4, KLF6, KLF9, KLHL10, KLHL29, KLHL32, KLRF1, KMO, KRT222, KRT27, KRT4, KRT79, L1TD1, LAIR1, LAMA4, LAMB2, LAMB4, LAMC3, LAMP3, LAMP5, LAPTM5, LATS2, LBH, LBP, LCOR, LCP1, LDAF1, LDB2, LDB3, LDHA, LDLR, LDLRAD1, LEFTY2, LEPR, LFNG, LGALSL, LGI3, LGI4, LGR4, LGSN, LHFPL3, LHFPL6, LHX2, LHX5, LHX6, LIFR, LILRA1, LILRA2, LILRA5, LILRA6, LILRB3, LIM2, LIMCH1, LIMD1, LIMS2, LIN28A, LIN28B, LIN7A, LINGO1, LMCD1, LMNTD1, LMO2, LMO7, LMOD1, LMOD3, LMTK1, LOXHD1, LPA, LPGAT1, LPL, LPXN, LRCH2, LRFN2, LRP1, LRP2BP, LRRC10B, LRRC15, LRRC18, LRRC2, LRRC25, LRRC32, LRRC36, LRRC4, LRRC46, LRRC49, LRRC70, LRRC71, LRRC74A, LRRC8C, LRRK2, LRRN1, LRRN3, LRRN4CL, LRRTM2, LRRTM4, LSAMP, LST1, LTBP4, LY6G6F, LY86, LYPLA1, LYVE1, LYZ, MAB21L2, MACC1, MACF1, MAFF, MAGI1, MAGI2, MAL, MAMDC2, MANEAL, MAOB, MAP1LC3C, MAP3K15, MAP3K3, MAP3K8, MAP6, MAPK10, MARCKSL1, MARCO, MASP1, MBOAT2, MCAM, MCC, MCEMP1, MCF2, MDGA1, MDH1B, MDK, MEFV, MEGF10, MEIS1, MELK, MEOX1, MEOX2, MET, METTL21C, MFAP3L, MFAP4, MFNG, MFSD2A, MGAT3, MGP, MINAR1, MITF, MIX23, MLC1, MME, MMP1, MMP11, MMP14, MMP19, MMP8, MMRN1, MMRN2, MNDA, MNX1, MOB3B, MOCS1, MOGAT1, MORN5, MPDZ, MPIG6B, MRAS, MRC1, MRGPRF, MS4A14, MS4A2, MS4A4A, MS4A7, MSI1, MSI2, MSR1, MSRB3, MSX1, MT1A, MT1M, MT1X, MTHFD2, MTMR10, MTURN, MUSK, MXRA5, MYADM, MYBL1, MYBL2, MYCN, MYCT1, MYH10, MYH11, MYH2, MYL1, MYL3, MYLK, MYLK3, MYO1F, MYOC, MYOCD, MYOM2, MYOZ1, MYOZ3, MYRIP, MYZAP, N4BP2L1, NAALAD2, NAALADL1, NAALADL2, NALF2, NAP1L5, NCAM1, NCAN, NCF1, NCF2, NCKAP1L, NCKAP5, NDNF, NDP, NDRG2, NDRG4, NDST1, NEBL, NECAB1, NECTIN1, NEDD9, NEFH, NEGR1, NEK10, NEK5, NELL2, NET1, NETO1, NETO2, NEXN, NFAM1, NFASC, NFATC1, NFIX, NFKBIZ, NHS, NHSL1, NHSL2, NKD1, NKD2, NKG7, NKX2-4, NLN, NLRP11, NLRP14, NME4, NME9, NMUR1, NOS1, NOSTRIN, NOTCH1, NOTCH4, NOVA2, NOX4, NPNT, NPR1, NPR2, NPR3, NPTX1, NPTX2, NR2E1, NR4A1, NR4A3, NR5A2, NRG1, NRG3, NRGN, NRIP3, NRK, NRN1, NRXN1, NT5E, NTM, NTN4, NTNG1, NTRK2, NTRK3, NUP62CL, NXF3, NXPH1, NXPH3, NXPH4, OAZ3, ODAD1, ODAD2, ODAD3, ODAD4, ODAM, ODC1, OGN, OLA1, OLFM4, OLFML1, OLR1, ONECUT1, ONECUT2, OR10A3, OR2W3, OR5AK2, OR5K2, OR5P2, OR6K3, OSBPL6, OSCAR, OSR1, OSR2, OTC, OTUD1, OTX1, OVCH1, OVOL1, P2RX1, P2RX2, P2RX6, P2RX7, P2RY1, P2RY14, P3H2, PABPC5, PACRG, PADI1, PADI4, PAH, PAK1, PAK3, PAK5, PALM, PALM2AKAP2, PALMD, PALS2, PAMR1, PAPSS2, PAQR5, PARD3B, PARPBP, PAX3, PAX6, PAX7, PAX9, PC, PCARE, PCDH10, PCDH12, PCDH15, PCDH17, PCDH7, PCDH9, PCDHA1, PCDHB4, PCDHGA12, PCDHGA9, PCDHGB7, PCDHGC3, PCNA, PCOLCE2, PCYT1B, PDCD6, PDE1B, PDE2A, PDE4C, PDE5A, PDE7B, PDE8B, PDGFB, PDIA4, PDK1, PDK4, PDLIM1, PDLIM2, PDPN, PDZD2, PDZD4, PDZD9, PDZRN3, PDZRN4, PEAK1, PEAK3, PEAR1, PECAM1, PEG3, PER1, PFDN6, PFN2, PFN4, PGLYRP1, PGM2L1, PGM5, PGPEP1L, PGR, PHACTR1, PHACTR2, PHEX, PHF24, PHKA1, PHLDA2, PHLDB2, PHOSPHO1, PHOX2B, PI16, PID1, PIERCE1, PIEZO2, PIK3R1, PIK3R5, PILRA, PIP5K1B, PITX2, PKD1L1, PKDCC, PKHD1L1, PKIB, PKIG, PKNOX2, PLA2G3, PLA2G4A, PLA2G4F, PLA2G5, PLAC9, PLAGL1, PLAT, PLAU, PLCE1, PLCL1, PLEKHG6, PLEKHH2, PLEKHO2, PLG, PLLP, PLOD2, PLPP3, PLPP7, PLSCR4, PLXNB3, PMP22, PNOC, PNPLA6, PODXL, POF1B, POLB, POLQ, POPDC1, POU3F2, POU4F1, PPARG, PPARGC1B, PPAT, PPBP, PPFIBP1, PPIL1, PPIL6, PPM1F, PPP1R14A, PPP1R14B, PPP1R15A, PPP1R16B, PPP1R42, PPP2R2C, PPP4R4, PRCD, PRDM11, PRDM12, PRDM13, PRDM5, PRELP, PREX1, PREX2, PRF1, PRG4, PRICKLE1, PRICKLE2, PRIMA1, PRKCE, PRKCH, PRKCQ, PRKD1, PRKG1, PRKG2, PRLR, PRND, PROK2, PROS1, PRR11, PRR29, PRR32, PRR7, PRSS35, PRTFDC1, PRX, PSAT1, PTCRA, PTGDR2, PTGDS, PTGER4, PTGIR, PTGIS, PTH1R, PTHLH, PTPN1, PTPN21, PTPN5, PTPRB, PTPRD, PTPRM, PTPRO, PTPRQ, PTPRZ1, PTX3, PURG, PUS7, PXDC1, PYGM, PZP, QKI, QRFPR, RAB11FIP1, RAB15, RAB3B, RAB40A, RAB5IF, RACGAP1, RAD51, RADIL, RADX, RAI2, RALGPS2, RAMP3, RANBP3L, RAPGEF3, RAPGEF4, RAPGEFL1, RASGEF1A, RASGEF1B, RASGRF1, RASGRP2, RASGRP4, RASIP1, RASL10B, RASL12, RASSF2, RASSF8, RBMS2, RBMS3, RBP2, RBP4, RBP7, RCAN1, RCC1, RCC2, RD3, RECK, REEP1, REM1, RERG, RET, RFLNB, RFX2, RGN, RGR, RGS13, RGS16, RGS17, RGS20, RGS22, RGS7, RGS9, RGS9BP, RHEX, RHOJ, RHPN2, RIBC1, RILPL2, RIMS2, RIPOR1, RMI1, RNF112, RNF122, RNF144B, RNF182, RNF43, ROBO2, ROBO4, ROPN1L, ROR1, RORA, RPGR, RPH3A, RRAS, RS1, RSPH1, RSPH14, RSPH4A, RSPH9, RSPO1, RSPO2, RSPO4, RTKN2, RTL3, RTN1, RUNDC3B, RUNX1T1, RUNX2, RUSC1, RUSC2, RXFP1, RXFP2, RXRG, RYR2, S100A3, S100A8, S1PR1, S1PR4, S1PR5, SALL1, SALL4, SAMD10, SAMD14, SAMD4A, SAMHD1, SASH1, SASH3, SASS6, SATB2, SAXO2, SBK1, SCARA3, SCARA5, SCARF1, SCD5, SCHIP1, SCIMP, SCN11A, SCN1A, SCN2B, SCN3B, SCN4A, SCN4B, SCN7A, SCN8A, SCUBE1, SCUBE3, SEC14L1, SEC14L3, SEC14L4, SEC14L6, SECISBP2L, SEL1L2, SELE, SELENBP1, SELENOI, SELENOP, SELP, SELPLG, SEMA3A, SEMA3B, SEMA3D, SEMA3G, SEMA4B, SEMA5A, SEMA6A, SEMA6B, SEMA6D, SERINC1, SERPINA9, SERPINE3, SERPING1, SERTM1, SESN1, SEZ6, SFRP5, SFTPA1, SFTPA2, SFTPC, SGCA, SGCE, SGCG, SGK1, SGMS2, SH2D1B, SH2D3C, SH2D4B, SH3BP5, SH3GL2, SH3GL3, SHANK3, SHCBP1, SHOX2, SHROOM4, SIDT2, SIGLEC1, SIGLEC11, SIGLEC14, SIGLEC6, SIGLEC7, SIGLEC9, SIM1, SIRPA, SIRPB1, SIRPB2, SIRPD, SIX1, SIX4, SKP2, SLA, SLC11A1, SLC12A4, SLC14A1, SLC15A2, SLC15A3, SLC16A14, SLC16A6, SLC16A9, SLC19A3, SLC1A1, SLC22A10, SLC22A12, SLC22A4, SLC24A2, SLC24A4, SLC25A15, SLC25A25, SLC25A39, SLC26A6, SLC27A6, SLC2A2, SLC2A3, SLC2A9, SLC31A2, SLC35F3, SLC38A4, SLC39A11, SLC39A5, SLC39A8, SLC41A2, SLC44A5, SLC46A2, SLC4A1, SLC50A1, SLC5A3, SLC5A4, SLC5A9, SLC6A12, SLC6A13, SLC6A17, SLC6A4, SLC7A10, SLC7A11, SLC7A7, SLC8A1, SLC8A3, SLC9A2, SLCO1A2, SLCO2A1, SLCO2B1, SLCO5A1, SLFNL1, SLIT2, SLIT3, SLITRK2, SLITRK3, SMAD6, SMAD7, SMAD9, SMOC1, SMTNL2, SNCA, SNRK, SNTG2, SNTN, SNX22, SNX25, SOBP, SOCS2, SOCS3, SOD3, SORBS1, SORBS3, SOSTDC1, SOX1, SOX11, SOX12, SOX17, SOX18, SOX21, SOX4, SOX5, SOX7, SOX9, SP5, SP8, SPAG8, SPARCL1, SPATA18, SPATA19, SPATA4, SPATS1, SPHKAP, SPI1, SPMIP6, SPN, SPOCK1, SPOCK2, SPP1, SPRY4, SPRYD7, SPTB, SPTBN1, SPTBN2, SPTSSB, SRGN, SRL, SRPX, SRRM4, SRSF12, SSTR1, SSTR4, ST6GALNAC2, ST6GALNAC3, ST6GALNAC5, ST6GALNAC6, ST8SIA2, ST8SIA6, STAB2, STAC, STAC3, STARD13, STARD8, STARD9, STBD1, STEAP1, STEAP2, STIL, STK39, STOM, STOML3, STON1, STON1-GTF2A1L, STUM, STX11, STXBP5L, STXBP6, STYXL2, SULF1, SULT1A1, SULT1C4, SULT4A1, SUSD2, SUV39H2, SVEP1, SYDE1, SYN2, SYNC, SYNDIG1, SYNDIG1L, SYNE1, SYNGR3, SYNM, SYNPO, SYNPO2, SYNPO2L, SYNPR, SYP, SYT1, SYT13, SYT14, SYT15, SYT2, SYT4, SYT7, TACC1, TACR1, TAFA2, TAL1, TAMALIN, TBC1D10C, TBC1D26, TBC1D28, TBC1D4, TBX15, TBX2, TBX3, TBX4, TBX5, TCEAL2, TCEAL7, TCF21, TCF4, TEF, TEK, TEKT1, TEKT2, TEKT3, TEKT4, TENT5B, TET1, TEX14, TFAP2A, TFAP2D, TFRC, TGFA, TGFBR2, TGFBR3, TGM1, THBD, THBS2, THNSL1, THSD1, TIE1, TIMP3, TIPE3, TLL1, TLL2, TLR4, TLR8, TLX1, TM4SF4, TM6SF1, TMC2, TMC5, TMCC3, TMCO2, TMEFF2, TMEM100, TMEM106B, TMEM132C, TMEM132E, TMEM139, TMEM150B, TMEM151B, TMEM158, TMEM178A, TMEM212, TMEM220, TMEM229A, TMEM231, TMEM232, TMEM236, TMEM273, TMEM47, TMEM74B, TMEM88, TMOD1, TMOD2, TMSB15A, TMT1A, TMTC1, TNC, TNFAIP3, TNFRSF10D, TNFRSF21, TNFSF11, TNFSF12, TNFSF13, TNFSF4, TNNC1, TNNI1, TNNT3, TNR, TNS1, TNS2, TNS3, TNXB, TOGARAM2, TOM1L2, TOP2A, TOX2, TOX3, TPD52, TPPP, TPPP3, TRARG1, TREML2, TRHDE, TRIM2, TRIM58, TRIM67, TRIM71, TRIM9, TRMT9B, TRPC3, TRPC4, TRPM1, TRPM6, TRPV2, TSHB, TSHR, TSLP, TSNAXIP1, TSPAN18, TSPAN32, TSPAN5, TSPAN6, TSPAN7, TTBK1, TTC16, TTC28, TTC29, TTC39C, TTC7B, TTK, TTLL10, TTLL7, TTN, TTYH1, TTYH3, TUBA4B, TUBB1, TUBB2B, TUBB6, TWF1, TWIST1, TXNDC17, TXNIP, TYROBP, UACA, UBASH3B, UBE2C, UBE2QL1, UGT8, UNC13C, UNC45B, UNC80, USHBP1, USP2, UTRN, VAMP2, VASH1, VCAN, VEGFD, VEPH1, VGF, VGLL3, VIM, VIP, VIPR1, VPS37D, VSIG10, VSIG4, VSIR, VSTM4, VTCN1, VWA3A, VWA3B, VWC2, VWF, WASF1, WASF3, WDR38, WDR62, WDR64, WDR93, WFDC1, WFDC2, WFIKKN2, WFS1, WIF1, WNK2, WNT11, WNT2B, WNT3, WNT3A, WNT7A, WNT9A, WT1, WWC2, XKR9, XKRX, XPOT, YBX2, YPEL4, ZBBX, ZBED2, ZBTB12, ZBTB16, ZBTB41, ZBTB47, ZC3H12B, ZCCHC24, ZDHHC19, ZDHHC9, ZEB1, ZEB2, ZFP36, ZFYVE9, ZHX3, ZIC1, ZIC2, ZIC4, ZMYND10, ZMYND15, ZNF107, ZNF217, ZNF280B, ZNF322, ZNF331, ZNF365, ZNF366, ZNF385B, ZNF385D

Column: pone.0206948.s008.xlsx-Table_S2-human_mRNA
Caption: change in direction representing 32% of genes altered in human ADC (Fig 3C and **S2 Table**)  Differentially expressed genes shared across species between tumor and normal lung tissue from SPC-IGFIR mice and human lung adenocarcinoma.(XLSX)  Click here for additional data file
Genes (1018): AARD, ABCA6, ABCA8, ABCC3, ABCG2, ABI3BP, ABLIM3, ABTB3, ACACB, ACE, ACKR5, ACOXL, ACTG2, ACTN2, ACVRL1, ADAM12, ADAM33, ADAMDEC1, ADAMTS12, ADAMTS15, ADAMTS8, ADARB1, ADCY4, ADCY8, ADCYAP1R1, ADM2, ADORA2A, ADRA1A, ADRA1D, ADRB1, ADRB2, ADSS1, AFAP1L1, AFF3, AFP, AGRP, AHNAK, AJAP1, AK4, AK7, AKAP14, AKT3, ALAS2, ALDH18A1, ALG8, ALOX15, ALPK2, ALPL, AMIGO1, AMOTL1, AMOTL2, ANGPT1, ANKRD1, ANKRD29, ANKRD33B, ANO9, AOC3, AP1S2, APLN, AQP1, ARAP2, ARAP3, ARHGAP23, ARHGAP31, ARHGEF10, ARHGEF15, ARHGEF16, ARHGEF19, ARHGEF37, ARHGEF6, ARL14, ARMC2, ARMCX1, ARRB1, ART4, ARTN, ASCL2, ASPA, ASPM, ASPRV1, ATG9B, ATP1A2, ATP1B1, ATP1B2, ATP6V1C2, AURKA, AWAT2, AXIN2, B3GALNT1, BAIAP2L1, BCAN, BCHE, BCL2L14, BCL6B, BDNF, BHLHA15, BMPR2, BMX, BRCA1, BSPRY, BST1, BUB1B, C14orf180, C19orf38, C1QTNF2, C1QTNF7, C1orf115, C1orf87, C22orf15, C2orf72, C7, CA2, CA3, CA4, CABCOCO1, CACNA2D2, CACNB4, CADM3, CALCRL, CAMK2A, CASKIN2, CASP12, CASQ2, CASS4, CAV1, CAV2, CAV3, CAVIN1, CAVIN2, CBFA2T3, CBLC, CBX7, CCBE1, CCDC13, CCDC146, CCDC17, CCDC39, CCDC60, CCDC78, CCDC81, CCDC85A, CCL16, CCL24, CCN1, CCN5, CCNA2, CCNB1, CCNB2, CCNE2, CCNO, CCRL2, CCT3, CD163, CD244, CD300E, CD300LG, CD37, CD5L, CD93, CDC45, CDC6, CDCA2, CDH1, CDH13, CDH15, CDH19, CDH22, CDH24, CDH5, CDK1, CDKL1, CDKL5, CDO1, CENPE, CENPK, CEP55, CFAP100, CFAP157, CFAP161, CFAP206, CFAP276, CFAP299, CFAP65, CFAP77, CFD, CHAF1B, CHEK1, CHL1, CHMP4C, CHRDL1, CHRM1, CHRM2, CHRNB1, CHST7, CIBAR2, CIMIP2B, CIMIP5, CIP2A, CLDN11, CLDN2, CLDN3, CLDN5, CLEC14A, CLEC1A, CLEC1B, CLEC3B, CLEC9A, CLIC5, CLSPN, CLXN, CMA1, CNGA1, CNKSR2, CNN1, CNR1, CNRIP1, CNTFR, CNTN4, COL10A1, COL11A1, COL13A1, COL24A1, COL4A3, COL6A6, COL7A1, COLEC12, COX4I2, COX7A1, COXFA4L3, CPA3, CPAMD8, CRB2, CREG2, CRIM1, CRISPLD2, CRLF1, CRYAB, CSF3R, CSRNP1, CTH, CTHRC1, CXCL12, CYP1A1, CYP1A2, CYP26B1, CYP27A1, CYP4B1, CYRIA, CYTL1, CYYR1, DACH1, DCDC2B, DDIT4L, DDO, DDR2, DENND2A, DENND3, DEPP1, DERL3, DES, DHH, DIPK2B, DKK3, DLC1, DLEC1, DLG5, DLGAP5, DLX5, DMP1, DNAAF9, DNAI1, DNAI2, DNAI3, DNAJC12, DNAJC22, DOCK4, DPP6, DPT, DPYSL2, DRC11, DRC2, DRC3, DRC5, DSP, DTL, DUSP1, DUSP26, DYDC2, DYNLRB2, DYNLT4, EBF1, ECM2, ECT2, ECT2L, EDN1, EDNRB, EFCAB10, EFEMP1, EFHB, EFNA3, EFNA4, EGFL7, ELMO1, ELMO3, ELMOD1, EMB, EML1, EMP1, ENC1, ENDOU, ENG, ENKUR, ENPP2, ENTPD7, ENTREP1, ENTREP2, EPAS1, EPB41L2, EPB41L3, EPCAM, EPCIP, EPHB2, EPHB3, EPN3, EPS8L1, ERBB3, ERBB4, EREG, ERG, ESCO2, ESPL1, ESRP1, ETS1, ETV4, EXO1, F2RL1, F7, FABP12, FABP5, FABP7, FAM107A, FAM124A, FAM124B, FAM13C, FAM162B, FAM180A, FAM43A, FANCI, FAP, FAT2, FAT4, FBLN1, FBLN5, FBXL7, FERMT2, FETUB, FEZ1, FGD5, FGF10, FGFR4, FGL1, FHL1, FIBIN, FIGNL1, FKBP4, FLI1, FLT4, FMO2, FMO3, FOSB, FOXA3, FOXF2, FRAS1, FRMD3, FRMD4A, FRMPD1, FRY, FUT8, FXYD1, FXYD6, FZD4, GAB3, GALNT3, GALNT9, GAS1, GAS2L2, GASK1A, GATA1, GATA2, GATA5, GCLC, GDA, GDF10, GDNF, GFI1B, GFOD1, GFPT1, GFRA1, GFRA2, GIMAP4, GIMAP6, GIMAP8, GIPC3, GJA4, GJA5, GJB2, GJB3, GJB4, GJC2, GMFG, GNG11, GNG7, GNGT2, GOLM1, GP9, GPC3, GPIHBP1, GPM6A, GPM6B, GPR146, GPR39, GPR4, GPT, GPT2, GPX3, GRB14, GREB1, GREB1L, GREM1, GRHL1, GRHL3, GRIA1, GRIK4, GRK5, GSTA3, GTSE1, GUCY1A2, HAS1, HASPIN, HCK, HCN2, HDC, HECW1, HECW2, HEG1, HELLS, HEY2, HGF, HHIP, HIGD1B, HKDC1, HLA-E, HLF, HLX, HMBS, HMMR, HOATZ, HOOK1, HOXA4, HOXA5, HPSE2, HRCT1, HROB, HSPA12B, HSPB7, HYAL1, HYAL2, HYOU1, IBSP, ICAM2, ID3, ID4, IGFBP3, IGSF10, IL11, IL16, IL17D, IL23A, IL27, IL5RA, INAVA, INPP4B, INPP5K, IQGAP3, IQUB, ITGA8, ITIH5, IVL, IZUMO1, JCAD, JPH2, JUN, KANK3, KANK4, KCNA5, KCNA6, KCNE2, KCNH3, KCNJ10, KCNJ5, KCNK1, KCNK3, KCNRG, KDELR3, KIAA0408, KIF11, KIF20A, KIF20B, KIF23, KIF26A, KIF6, KISS1R, KL, KLC3, KLF15, KLF2, KLF4, KLHL32, KNTC1, KRT79, LAD1, LAMA4, LAMC3, LARGE2, LATS2, LBH, LCN2, LCOR, LDB2, LDB3, LDHA, LDLRAD1, LEMD1, LEPR, LGI2, LHFPL6, LIFR, LIMCH1, LIMS2, LMNB1, LMO2, LMOD1, LMOD3, LMTK1, LRRC18, LRRC2, LRRC36, LRRC46, LRRN1, LRRN3, LSAMP, LSR, LTBP4, LY6G6D, LYPD2, LYVE1, MACC1, MACF1, MAMDC2, MAP3K8, MAPK10, MARVELD3, MASP1, MCC, MCM10, MCM2, MCM6, MDH1B, MEGF10, MEIS1, MELK, MELTF, MEOX2, MESP2, MET, MEX3A, MFAP4, MFNG, MGAT3, MICALL2, MKI67, MMP10, MMRN1, MORN5, MPDZ, MRAS, MRGPRF, MSX1, MUC20, MUSTN1, MYBPH, MYCT1, MYH10, MYH11, MYH2, MYL1, MYL3, MYL9, MYLK3, MYO19, MYOCD, MYOM2, MYOZ1, MYRIP, NAALAD2, NAP1L5, NARF, NCAPG, NDRG2, NECAB1, NECTIN1, NECTIN4, NEGR1, NEK10, NEK5, NES, NFKBIZ, NHSL2, NIPAL1, NIPSNAP1, NKG7, NKX2-6, NMUR1, NOSTRIN, NOTCH4, NOVA2, NPNT, NPR3, NRG1, NRGN, NTN4, NUF2, NXPH3, OAT, OCIAD2, ODAD2, ODAD3, ODAD4, OGN, OLA1, OLFML1, OPLAH, OR51E1, OSR1, OTC, OTUD1, OTX1, P2RX1, P2RX5, P2RX6, P4HA3, P4HB, PACRG, PADI4, PAICS, PAK1, PALM, PALMD, PAMR1, PAPSS2, PBK, PCDH12, PCDH17, PCLAF, PCOLCE2, PCYT1B, PDE5A, PDGFB, PDIA4, PDPN, PDZD2, PEAR1, PGR, PHLDA2, PI16, PID1, PIERCE1, PKHD1, PKHD1L1, PKIB, PKIG, PKNOX2, PKP1, PKP3, PLCE1, PLCL1, PLEK2, PLEKHG6, PLEKHN1, PLG, PLK1, PLLP, PLPP2, PLPP3, PLPP7, PLSCR4, PMP22, PODXL, POLQ, POPDC1, PPAT, PPBP, PPIL6, PPM1F, PPP1R14A, PPP1R15A, PPP1R16B, PPP4R4, PRC1, PRDM11, PRDM5, PRELP, PREX2, PRF1, PRICKLE1, PRICKLE2, PRIMA1, PRKCE, PRKCH, PRKCQ, PRKD1, PRKG1, PRKG2, PROC, PROKR1, PRX, PTGDS, PTGES, PTGIS, PTGR1, PTPRB, PTPRD, PTPRO, PYGM, QPCT, RAB19, RAB25, RAD51, RAD54B, RAD54L, RAI2, RAMP2, RAPGEF3, RAPGEF4, RASGRP2, RASGRP4, RASIP1, RASSF6, RBMS3, RBP2, RBP4, RECK, REEP1, RERG, RET, RETN, RFC4, RFX2, RGS22, RGS9, RHBDL2, RHOD, RHOJ, RIMS2, RIPOR1, RNF43, ROBO2, ROBO4, RRM2, RSPH1, RSPH4A, RSPH9, RSPO1, RSPO4, RTKN2, RTN1, RUFY4, RUNDC3B, RUNX1T1, RUSC2, RXFP1, RYR2, S100A3, S100A8, S1PR1, S1PR4, S1PR5, SACK1B, SACK1H, SAMD10, SAMD4A, SAMHD1, SASH1, SATB2, SCARA5, SCARF1, SCGB1A1, SCN2B, SCN3B, SCN7A, SEC14L3, SELE, SELENOP, SEMA3D, SEMA3G, SEMA5A, SEMA5B, SEMA6A, SEMA6D, SERINC2, SERPINA9, SERPINB5, SERPING1, SESN1, SEZ6L2, SFRP5, SFTPC, SGCA, SGCE, SGCG, SGPP2, SH2D3C, SH3BP5, SH3GL2, SH3GL3, SHANK3, SLC14A1, SLC15A1, SLC16A11, SLC22A12, SLC25A10, SLC25A39, SLC27A2, SLC27A3, SLC2A5, SLC2A9, SLC30A2, SLC35F3, SLC38A4, SLC39A11, SLC4A1, SLC4A11, SLC60A1, SLC67A1, SLC6A13, SLC6A4, SLC7A11, SLC8A3, SLC9A4, SLCO2A1, SLIT2, SLIT3, SMAD6, SMAD7, SMAD9, SMOX, SMPDL3B, SMTNL2, SNCA, SNTG2, SNTN, SOBP, SOD3, SORBS3, SOX12, SOX17, SOX18, SOX4, SOX5, SPAG5, SPAG8, SPATA18, SPC25, SPDEF, SPEF1, SPHKAP, SPINT2, SPMIP6, SPN, SPOCK1, SPOCK2, SPP1, SPRED3, SRGN, SRPX, SRSF12, SSTR1, SSTR4, ST14, ST6GALNAC3, ST6GALNAC5, ST6GALNAC6, STARD13, STARD8, STARD9, STK39, STRA8, STX11, STXBP6, SVEP1, SYDE1, SYNC, SYNM, SYNPO2, SYNPO2L, SYP, SYT12, SYT13, SYT15, SYT7, SYTL5, TACC1, TAL1, TBC1D10C, TBX2, TBX3, TBX4, TBX5, TCF21, TEK, TEKT1, TEKT2, TERT, TEX15, TGFBR3, THBD, THBS2, THEM5, THNSL1, THSD1, TIE1, TIMP1, TIMP3, TINAG, TLL1, TMCC3, TMEFF2, TMEM132A, TMEM132C, TMEM171, TMEM178A, TMEM184A, TMEM204, TMEM212, TMEM232, TMEM47, TMEM59L, TMEM62, TMEM79, TMOD1, TMOD2, TMPRSS4, TMTC1, TNFRSF11A, TNFRSF21, TNFRSF9, TNNT3, TNS1, TNS3, TNS4, TNXB, TOP2A, TOX2, TPD52, TPI1, TPPP, TPPP3, TPX2, TRAF4, TRARG1, TREML2, TRIM31, TRIM46, TRIM6, TRPC3, TSHB, TSHR, TSLP, TSNAXIP1, TSPAN18, TSPAN32, TTC16, TTC29, TTC7B, TUBB1, TWF1, TYMS, UHRF1, UNC45B, UPK3B, USHBP1, USP2, VEGFD, VEPH1, VGLL3, VIM, VSIG1, VSIG4, VSIR, VWA3A, VWF, WASF3, WDHD1, WDR38, WDR93, WFDC1, WFIKKN2, WNT11, WNT2B, WNT3A, WNT9A, ZBBX, ZC3H12B, ZCCHC24, ZEB2, ZMYND10, ZNF365, ZNF366
